Paper: PMC10632368
Gene lists read by software from the paper's tables and supplementary files (Rummagene). Names were converted to human gene symbols, whatever the organism studied; row order is not kept.

Column: 41467_2023_42578_MOESM4_ESM.xlsx-Supple_Fig_6f-NRF1
Caption: Source Data File
Genes (21): BMAL1, CREB3, ELF1, ELF4, ELK1, ELK4, ETS1, ETV3, ETV6, FLI1, KLF13, KLF16, KLF9, NFYA, NFYB, SP1, SP3, TFE3, ZBTB7A, ZNF263, ZNF740

Column: 41467_2023_42578_MOESM4_ESM.xlsx-Supple_Fig_7d-SP1
Caption: Source Data File
Genes (19): ELF1, ELF4, ELK1, ELK4, ETS1, ETV3, ETV6, FLI1, FOXC1, KLF16, KLF4, KLF9, RREB1, SP3, SP4, SPI1, ZBTB7A, ZNF384, ZNF740
